Paper: PMC12041165
Gene lists read by software from the paper's tables and supplementary files (Rummagene). Names were converted to human gene symbols, whatever the organism studied; row order is not kept.

Column: 401_2025_2886_MOESM1_ESM.xlsx-Zellner_Leitner_Aligned_Zscores-Genes; 401_2025_2886_MOESM1_ESM.xlsx-Meta_CAA_vs_AD-Genes; 401_2025_2886_MOESM1_ESM.xlsx-Meta_APOE-Genes; 401_2025_2886_MOESM1_ESM.xlsx-Meta_SexDif-Genes; 401_2025_2886_MOESM1_ESM.xlsx-Meta_Brain_Region-Genes
Genes (1674): CNPY2, ATP8A1, SLC25A12, LGALS3BP, PCDH1, RAB18, ENDOD1, COL1A2, RPL30, ACTB, AK5, MFAP2, TUBB3, FMOD, GNAI1, COX5B, GIMAP1, CAMKV, FLOT1, PSMD9, GABARAPL2, ATP1A2, UBE2M, PHPT1, MATN2, EIF3E, C2CD2L, PODXL, NAPB, TOM1, EZR, ATP2B3, PLEC, ANXA7, AJM1, MACF1, RAB6A, SLK, COX5A, RPS2, STUB1, STXBP1, RPL27A, NDRG3, PLP1, PGM2L1, C1orf198, PAK1, DPP6, AUH, TBC1D10B, ARHGDIB, STXBP5, SLC6A17, GNAQ, PPM1F, PMPCB, MECP2, WBP2, RSU1, CPNE6, ATP2B4, NDEL1, PSIP1, LAMA2, SNX6, BAG6, PIP4K2A, NDUFS8, PPIA, DNM3, NARS1, RPL7, AIFM1, BGN, RPS15A, RAB3A, CRACDL, KCTD12, A2M, TPP1, EEF2, EIF3J, PSMB4, NUDT3, PTMA, GNB2, HNRNPR, TMT1A, HIBADH, SHANK3, PAFAH1B1, MINK1, FIS1, MYH14, SEPTIN8, LAMA4, GRHPR, DAG1, RAP2A, ATP6V1A, SLC9A1, GAS7, DNAJC6, CD151, RPL18, GSR, GANAB, MT3, SPTB, NUCB1, CRTAC1, LAMC3, AK1, PALLD, CORO1C, PECAM1, ITGA6, RPS3, PDXP, HSP90AB1, ATP1A1, PCLO, ERH, MAOB, ALDH3A2, UTRN, GALK1, CCT6A, NEFM, ARL8B, TMED10, IDH3B, HSD17B10, TXNL1, DHX15, IDH2, SYNM, EFHD1, SFXN5, SYNJ1, CTNNB1, PPP3CB, CPE, RPS7, STX12, ANK1, PABPC1, RNH1, CAMK2B, SOD2, AP2A1, RAP1GDS1, HAGH, SRC, RALA, HEBP2, CRELD1, COX6C, SBSPON, LDHB, PFKM, SEPTIN2, EIF3B, VASP, ANP32A, NDRG2, MAPRE1, HSPA4, CKAP5, C1QC, ITGA1, LAMA5, CTSZ, KANK2, UQCRC1, CNP, TALDO1, SSB, PPP2R1A, HPRT1, PDCD6IP, TJP1, PDIA3, AGT, WDR37, CEND1, FN1, KIF2A, BIN1, ATP2B2, BRSK1, TPT1, ANK2, RAB5C, DPYSL3, RIMS1, PPID, FUBP1, CTNND2, MAP1B, MYH10, CLU, GAP43, PPP1CB, ATL1, ARHGEF2, PTPN11, COPS4, CADM1, HPX, DCLK2, PRKDC, KPNB1, MBP, APCS, STX7, PEF1, NPM1, PC, CA2, ME1, COTL1, VDAC3, CBR1, ABLIM1, ARRB1, SORBS1, FSCN1, MAOA, DDAH1, DNAJC5, NPEPPS, SF3A3, HPCAL1, NCEH1, ISYNA1, SUSD2, MAG, BLVRB, DBNL, TBCC, AP1B1, RAB4B, SPTAN1, SYNPO, PSMD12, PACSIN1, PRDX6, HIBCH, S100A9, CLIC4, TMPO, XRCC6, CDH13, MT-CO2, UGP2, PPFIA3, ACTR1B, NAPA, AASDHPPT, CD14, PGK1, USO1, ARPC1B, CRYAB, SLC25A11, FLNC, MLF2, SRSF1, CAPZA1, FLNB, TPD52L2, MACROH2A1, IDH3A, ATP6V1B2, SNAP91, WASL, NSFL1C, GNG7, TF, SIRT2, NRCAM, ALDOC, STRAP, ANXA3, SLC4A1, CAV1, CFL2, PEBP1, TPM1, NEBL, HSPD1, ACACA, EEF1B2, PPP1CA, PIP5K1C, RAP1GAP, APOE, ENTPD1, DCTN2, USP14, ARPC3, TKT, YWHAE, ANPEP, HARS1, CNTN2, RPH3A, PKM, TXNDC5, HNRNPDL, MARCKSL1, SFXN3, CAMK2A, PDCD4, CAST, CYC1, PFKFB2, SLC25A6, LTA4H, CLINT1, PDLIM5, FTH1, HNRNPH1, GPR158, TOMM70, VWF, ALDH4A1, SMTN, CYRIB, PPP5C, MAPRE2, CAMK1D, OTUB1, ATP5ME, NDUFA10, NDUFA2, PDE2A, LGI3, ANLN, HMGB1, YWHAZ, SGTA, SPTBN2, GLIPR2, PLXNA1, IVD, DYNC1I2, TUBB, MMAB, PSMB1, SEPTIN3, GSTM3, RPS28, TRIM2, CDK5, IDH3G, GNAI2, GFRA2, EIF4H, BTBD8, VIM, RPS27A, PTPRN, RAB3GAP2, PRDX5, GPM6A, NES, PRKACA, CALD1, SLC3A2, OGT, SLC2A1, RRBP1, ATP5PD, STXBP5L, DNAJB6, TUBA8, NDUFB7, SNTB1, COL18A1, EFTUD2, ANXA6, HNRNPK, CADM4, PPIL1, CSRP1, PRPF19, NPTN, CCT3, RTCB, SRI, ERC2, EEF1D, CNN3, VAPB, CAPN2, STX1A, H1-0, SFPQ, FAM120A, RAB7A, IMMT, DCLK1, NDUFS6, VCL, DLG4, C4A, LANCL1, PRKAR2A, GNB1, HEPACAM, PHB2, EIF3I, GGT5, ITGA3, GIPC1, PITHD1, ITSN1, NIPSNAP1, RTN3, NFS1, PRKCG, LGALS3, GDI2, CADPS, DMTN, FBLN2, DLGAP3, CAPRIN1, OPA1, NCS1, SLC12A2, BCAN, DUSP3, COL12A1, VDAC2, ACSL6, ARHGAP1, HSPA12A, APBA1, SHANK2, OXR1, ATP2B1, LGALSL, AZU1, COBLL1, EFEMP1, OLFML3, AK2, PPP1R12C, EPB41, ICAM5, RPS13, CACNA2D1, ENO1, FUS, CLTC, NRXN1, ALAD, SAMHD1, NDUFV1, CTSD, LRSAM1, KIAA1217, XPNPEP1, MVP, DPYSL4, PRKCSH, GLUL, RNASE1, AHCYL1, MAP1A, SNAP25, RAB21, CRYM, ATP1B1, VAT1, BSG, HADHB, NFASC, VGF, PDHX, MAP6, ABR, CCT5, PSAP, SNCG, RAB5A, RAB3C, AKR1B1, MECR, CRYL1, ABCB1, PSMD14, ATP6V1F, BCAP31, ACOT7, AHSA1, GNB5, TKFC, AP3B2, NAPG, IPO7, MMRN2, MAP6D1, DLST, CHTOP, CAPN1, FDXR, NAP1L4, ADAM23, DMXL2, HINT3, RPL8, DKK3, ACAT1, KIF5C, DHX9, SFXN1, ATP5MG, HNRNPD, ADD2, DTD1, PPP2R2A, MYH11, RBMX, MTCH1, CALU, AARS1, EIF3A, FTL, PDHB, RPS14, NTRK2, HNRNPA3, SPTA1, NDUFB4, NEGR1, PTGES3, PLAT, OCLN, LAMB1, HSPE1, TNS3, SND1, PSMC1, RAB8B, FHL1, MYL9, SMAP1, PARK7, PTK2B, GRM2, GRIPAP1, RAB11FIP5, RUVBL2, WASF1, OGDHL, RYR2, PFDN6, CYB5R1, CLASP1, MADD, COPS3, GABRA1, XRCC5, CYFIP1, SULT4A1, EPHA4, CAVIN2, EPN1, GRPEL1, TNR, SEC24C, NPTXR, ESYT1, CORO2B, PPP1R7, PPP1R9B, HUWE1, MGLL, TAGLN3, IMPDH2, CD44, CAP2, PPP1R12A, UBL4A, WDR44, HP1BP3, CHGB, ASRGL1, PA2G4, SNTA1, CSTB, UBE2O, PPT1, ABAT, MYOF, NDRG1, ALDH1A1, SLC24A2, NDUFS2, SLC17A7, PSD3, TARS1, SDHA, TRAP1, CCT7, PHYHIPL, LYNX1, TOR1AIP1, SV2B, NECAP1, UBXN6, PSMC6, MOG, NEFH, MDH2, PLIN3, NPTX1, SPON1, EFHD2, SEPTIN6, LMNB2, OCIAD1, RPS25, ARFGAP2, NDP, HSPB1, PTN, FBXO2, QKI, DBI, CYB5R3, GLUD1, ATP1A3, CNTNAP2, AP3M2, DLD, PML, RPS18, APOL2, VPS29, SEC14L2, ABI1, RMDN3, EIF4G1, TARDBP, HPCAL4, ALDOA, PGAM1, CMPK1, GLS, HNRNPL, WDR13, DNAJA1, C3, STIM1, TPI1, MICAL3, CD59, NUDC, ATP5F1A, MSN, SERBP1, CLASP2, ARFIP2, EHD2, PCMT1, ANXA11, PIN1, PLD3, ACLY, MYO18A, SERPINC1, EPB41L3, ACTR10, STAT1, ACADVL, PACSIN2, HNRNPF, PDCD6, RELCH, ACOT13, RPL14, PHACTR1, CA4, AP2A2, PRNP, VAMP2, SCRN1, PAPLN, PURA, SNX3, ATP6V1G1, EPRS1, TMSB4X, TUBB6, EEA1, KPNA4, ACAA2, PBXIP1, ARFGAP1, AIP, EIF2S1, SBF1, PRMT5, SLIT2, TPPP, PFKP, PDIA4, CNRIP1, CKMT1A, CCDC6, XPO7, AGRN, WFS1, RHOG, KIF1A, NAGK, TNS1, TXNDC17, ATP5F1B, IQGAP1, FBLN1, KIF21A, SLC7A5, ARPC5L, RPL6, ATP1B2, CTBP1, SACM1L, SDHB, VCAN, ZC3HAV1, PLPBP, PRKRA, ILF3, TMOD2, GNG3, ALPL, CEP170, RTN1, RPL15, EMILIN1, LRP1, HTRA1, PSMC5, CPNE3, MAPT, TIMM10, STMN1, ADRM1, SPOCK2, EIF4G3, COL4A1, RPS12, ITGB1, ESD, GOT1, RPL18A, EIF4A3, SYN3, NID1, PPP2CB, RRAS, SARS1, LONP1, ADD3, LAMB2, DNAJC11, FKBP1A, ASS1, USP5, DDOST, SYT1, AP2B1, CADM2, RAB14, PFDN2, SNX12, PTPRZ1, PSMD6, RPS17, AKR1A1, VCP, NDRG4, RFTN1, PHF24, FH, CISD1, ARHGEF12, ENPP6, CAMK2G, RPL29, LRPPRC, HSPA5, ESYT2, CNTN1, HDLBP, TAGLN2, PADI2, COL4A3, RPS8, ADH5, HSPB8, VSNL1, AMPH, NDUFA6, ROCK2, ITPKA, HSPA9, SVIP, EPS15L1, DYNC1LI1, TFRC, SERPINB6, MARK1, PHYHIP, GNG12, OPTN, APLP1, NDUFA7, RPS24, TCP1, ENO2, DNAJA2, TUBB2A, WASF3, NECAB1, LAMP1, ATP6V0D1, FARP1, YARS1, FGB, PSMA3, PLCB1, L1CAM, TAGLN, CP, RHOC, KIF5B, SEC22B, RPL28, IDH1, SGTB, RALB, ACBD7, B2M, VTI1B, ZYX, TNPO1, PCYT1A, HADHA, CSPG4, ACO2, SPAG9, SEC23A, GLOD4, OGA, RPS4X, CLTB, ATP5PF, PMPCA, MYO1C, MATR3, SKP1, VWA1, WDR7, GPRIN1, AFG3L2, KIAA0513, RPL23, DLAT, SLC25A5, ATIC, H1-4, TGFBI, OLA1, ERP44, LRRC59, PCCA, NHERF1, PRDX2, WARS1, OXCT1, LGALS1, NDUFV2, DBN1, FABP5, REEP2, APOD, SYNGR3, NRXN3, AHCY, ATP6V0A1, RPS19, MAPRE3, MAP2K1, GSTO1, C4BPA, TTC1, PSMA4, SRSF2, ECHS1, COX4I1, HINT1, NOVA2, DMWD, NDUFA5, HAPLN4, SLC6A11, NNT, ACSL1, COL4A2, NUMA1, PRELP, EMD, ACTR2, S100A6, TRA2B, TMOD3, PPA1, CTNNA2, CTSG, H1-10, GOT2, HNRNPM, PPP3R1, UQCRC2, SERPINA3, PCSK1N, RPL32, OPALIN, APP, SH3BGRL, CDS2, ALCAM, PPFIA2, IGSF8, DNAJB2, ALYREF, STX1B, MAP1S, PREP, PCCB, KHDRBS1, PLCD1, EIF3G, GPR37L1, SRGAP3, HSPA2, CPT1A, AOC3, PCBP2, LDB3, ETFA, PSMA5, YWHAH, GRIA2, SLC8A1, DLG3, ATAT1, PSAT1, RAD23B, PREPL, DIABLO, SH3GLB2, NONO, HGS, FBN1, ACAN, NUCLEOLIN, SNX2, GPX4, RAB10, CCT2, PTGDS, WDR1, DLG1, STAM, INA, ALDH1L1, GARS1, HAPLN2, PSMA1, AQP4, RDX, CORO1B, SYNCRIP, CSE1L, LAP3, EHD4, G6PD, LHPP, CAPNS1, RAB3GAP1, RPL22, BST2, F13A1, YWHAG, RPS9, SEPTIN4, ALDH2, PSMD2, GCDH, RAC1, PCYT2, MAP2K2, TXN, GLO1, LGI1, LYZ, RPL31, TPD52, GET3, SCCPDH, ADAM22, PPM1H, ASAH1, CD9, SPARCL1, NEFL, RANBP1, ABLIM2, WDR47, SGIP1, FSD1, RAB8A, ACADS, LNPK, SYN1, DUT, ITGB2, SCAMP1, RUFY3, COL1A1, CPLX2, CAPZA2, VAPA, SH3GL2, FBLN7, SPTBN1, PGRMC1, PANK4, ARF5, FARSB, AGL, SBDS, LAMA1, COPS6, PDLIM7, FGA, H4C1, HSD17B4, BCR, PRSS23, PRDX1, AHCYL2, FAM171A2, C1QB, TTYH1, SNCA, BSN, RPLP2, APOB, GSTP1, ME3, CNTNAP1, ATP6V1C1, MAPK3, TLN2, RAB5B, CAND1, RPL17, TLN1, TMEM109, AKAP12, CADM3, ANXA5, CASKIN1, SUGT1, EIF6, SLC12A5, TINAGL1, CD163, PSMD11, CDC42, DTNA, MARCKS, NDUFA13, DDX1, SYP, MCAM, NPNT, RPL7A, RAP2B, SERPINA1, SELENBP1, RAN, EEF1A2, NUDCD2, ELAVL4, HSPA12B, DDX17, CTSB, VPS35, ANXA1, MYL6, PTGR1, SUB1, RPS21, CAVIN3, CFH, SH3GLB1, PSMA6, LUC7L, CS, RPL24, VPS26B, ERMN, MTCL3, FASN, ACAT2, EPB42, CNBP, PTPRS, UQCRB, ATP6V1G2, PSMC3, ITGB4, HAPLN1, DBT, PSMC2, SLC1A4, NCKAP1, QDPR, PLS3, TUBB4B, MAP1LC3A, CSRP2, LARP1, CAVIN1, HYOU1, UBE2V2, HSPA4L, TPM3, ELOC, EIF4A2, FDPS, SNX5, CYCS, DYNC1LI2, SLC25A3, SORBS3, TFG, NDUFB10, PTBP1, SPECC1, ACP1, GDA, AHNAK2, HNRNPC, ARPC1A, PICALM, GRB2, VTA1, HADH, COL6A1, IRGQ, COL6A3, CIRBP, RPS23, CYFIP2, S100A13, ACOT9, MAT2B, COPA, CA1, HNRNPH2, CDC42BPB, LANCL2, RPL13, NLGN2, IRAG1, CHMP4B, SLC25A22, ALDH9A1, KHSRP, OMG, VARS1, CAP1, LY6H, H1-2, SRSF4, SYN2, RPS6, RAB12, SH3GL3, HSPH1, TUBA4A, ACTG1, WNK1, HNRNPU, PRPS1, KTN1, SPTBN4, STAB1, PYGM, B4GAT1, RAPGEF2, NAMPT, ATP5PB, CAMSAP3, SERPINE2, RACK1, EPB41L1, ITIH5, LETM1, TPM4, ALDH5A1, COL14A1, YWHAQ, DPYSL5, HBD, GPI, SYNGAP1, IQSEC1, HSPG2, DLG2, PDE1A, RPL19, AK3, KLC2, ANXA4, BLVRA, OLFM1, NCDN, ADD1, ALDH6A1, HDHD2, OGDH, LMNB1, ARL6IP5, TOM1L2, JCAD, DMD, EPB41L2, HBB, PACS1, SEPTIN9, APPL1, RPS3A, HEBP1, PSMD4, COX6B1, PTGES2, COPS7A, MYO5A, RIDA, PSMA2, RPS20, GSPT1, CRYZ, SCG2, PRKAR2B, ATP5PO, VAT1L, THY1, DIRAS2, BDH1, CNDP2, KGD4, PRKCB, REEP5, DDX39B, SYNPO2, HOMER1, DCTN4, HSDL2, AAK1, VPS4B, NCKIPSD, GIT1, PFN1, ACTN4, PRDX3, CLTA, NDUFS1, ATP5IF1, AGAP3, NIBAN2, HNRNPUL2, PTPA, CTNND1, RPS11, GNA13, EIF3D, ACTR3, CLIC1, TRAPPC3, SCN2A, COL6A2, COXFA4, RPS16, DNM1, KBTBD11, CALR, SUCLA2, GLG1, PDXK, PSPC1, CLIP1, DDX3X, SEPTIN11, ELANE, MYO6, CHCHD3, SLC4A4, NHERF2, NAXE, STOM, GFAP, LLGL1, KLC1, IGSF21, HSP90AA1, TBC1D24, PDLIM1, RPL11, SOD1, ACADM, SLC8A2, SORBS2, LRRC47, PSMD3, PLXNA4, TJP2, SRRM2, CD47, GPD2, NDUFS5, DDX6, IGBP1, ATP6V1E1, GJA1, PGM1, BCAM, APMAP, ANK3, RPL34, ATL3, CPNE1, HNRNPA0, HSPA8, DDB1, NCAN, PPP3CA, SNX27, PEA15, CCT8, ARCN1, YWHAB, ETFB, LINGO1, HK1, HOOK3, OPCML, PCDH9, AHNAK, LTF, SRCIN1, ACSS1, SUCLG1, HSP90B1, ELAVL1, HIP1R, ABI2, WNK2, BAX, AMER2, SLC30A3, MPP2, ATP5F1C, ARPC2, FAM131B, FGG, ACYP2, CAPZB, DECR1, GPNMB, APEX1, NCAM2, GPHN, PI4KA, CDC37, SNTB2, ME2, TXNRD1, AMPD2, ECH1, CBR3, RPN1, MAP2, AIMP1, PFN2, MAPK1, VPS51, SOD3, SEPTIN7, GRM5, PRKCA, RAB1B, FN3K, SNRPD2, SRP14, PFKL, ACTR3B, DIP2B, ICAM1, MX1, ATCAY, PIP4K2B, CAT, JUP, DNM1L, MDH1, RPL3, CNOT12, FLOT2, NRBP2, GFUS, DYNC1H1, STOML2, ECI1, PALM, VPS52, RPL5, ACAD8, AEBP1, CST3, SORT1, LAMC1, ARHGDIA, CAMK2D, AVL9, RPS27, DCXR, ILF2, SLC1A3, UCHL1, P2RX7, PURB, IGFBP7, CCT4, PITRM1, MTHFD1, NRAS, TOLLIP, COPS5, DDX5, VTN, SYNGR1, TNC, CHL1, ILK, HNRNPH3, APOA1, PCBP1, ITIH2, RASAL1, RHOA, RAB1A, GAPDH, RAB2A, ERP29, ARPC4, MAP4, CTNNA1, OXSR1, RPS5, RTN4, AP2M1, CRKL, CORO1A, ITGA7, MPO, GNA11, VDAC1, TUBB4A, NDUFS7, PGAM5, NDUFS3, MFGE8, PAICS, BAG3, DSP, LSAMP, TIMP3, SNX1, PSMC4, NSF, FSD1L, TUFM, HEXB, DES, PPM1A, SLC1A2, NT5E, EHD3, SAR1A, CANX, SEC31A, SRSF3, UQCRQ, ATP6V1H, CKAP4, DPYSL2, DARS1, RAB4A, LMO7, CSDE1, RAB35, GNG2, RPSA, RALY, MARK2, CHCHD6, PRKAR1A, CELF2, PTPRD, DCTN1, RASIP1, EIF5, CRIP2, CFL1, MAT2A, CTTN, ABHD10, SEC16A, ACO1, RAB6B, TGM2, EPDR1, RTN4RL2, ERLIN1, EPHX1, P4HB, MYH9, ALDH7A1, AGAP2, MYLK, IMPA1, AP3D1, DYNLL2, CCS, ATP2A2, DGLUCY, RPL12, ATP5F1D, GDI1, ITGAM, FABP3, PPP1R21, CEP170B, NDUFS4, SRSF9, LMNA, LIN7A, ACSL3, RPL35A, HNRNPA2B1, GDAP1, PYGB, AFDN, NID2, KRAS, AKR7A2, SAMM50, PLG, SEPTIN5, PRRT2, GPC1, GMFB, SNAP23, CLIP2, TRIM28, CIT, PHGDH, RBM14, NCAM1, DSTN, TNS2, IPO5, TBCD, DCTN3, ACTN1, NTM, GNAZ, CLSTN1, PGRMC2, RPL23A, PRRT3, GNAO1, EEF1G, ARHGEF7, CAMK4, CRAT, FARSA, LUM, PGD, PDIA6, CKB, TES, SSBP1, GSTM2, TGFB1I1, SV2A, NADK2, TBCB, SNAP29, LASP1, ATP6V1D, S100A11, NDUFB8, PTPN23, LPP, AK4, BAIAP2, GPX1, RPL4, LYSMD2, NIPSNAP2, PPP2R2D, KARS1, BASP1, SH3GL1, SEC61B, UBQLN1, RPL10, CACYBP, RHOB, KANK3, TNXB, CRK, MAP7D1, DYNC1I1, FERMT2, PPIB, GSK3A, PPME1, NAXD, ACTN2, PDHA1, DPP7, UBA1, GABBR2, SCG5, SRSF7, GPS1, DDAH2, CDC42EP4, STIP1, EIF4A1, FKBP4, GPD1L, PHB1, RPL10A, LDHA, TPPP3, FLNA, CRMP1
